Gene lists read by software from the paper's tables and supplementary files (Rummagene). Names were converted to human gene symbols, whatever the organism studied; row order is not kept.

Genes (80): ABL1, ADCY3, ANGPT2, ASXL1, ATM, ATR, BCOR, BCORL1, BRAF, CALR, CBL, CDC25B, CDKN2A, CEBPA, CLIP3, CSF3R, CUX1, DDX41, DNMT3A, EED, ETNK1, ETV6, EZH2, FAT4, FBXW7, FLT3, GATA1, GATA2, GNAS, IDH1, IDH2, IKZF1, JAK2, JAK3, KDM6A, KDR, KIT, KMT2A, KMT2D, KRAS, MPL, MYD88, NF1, NOTCH1, NPM1, NRAS, NRP1, PAX5, PCLO, PHF6, PIGA, PLA2G4C, POT1, PPM1D, PRPF8, PTEN, PTK2, PTPN11, RAD21, RIT1, RUNX1, SETBP1, SF3B1, SH2B3, SMC1A, SMC3, SRSF2, STAG2, STAT3, STAT5B, STAT6, SUZ12, TET2, TNFAIP3, TP53, TRAF3, U2AF1, UBA1, WT1, ZRSR2
Column: 41375_2026_3071_MOESM2_ESM.xlsx-Table_S1-Unnamed_1

Paper: PMC13713562
